Paper: PMC4537201
Source: Rummagene, which extracts columns of genes from supplementary tables. Genes are given as human symbols even where the study used another organism, and not in the table's order.

Column: pone.0134955.s006.docx-0-
Caption: lines (TXNIP, GAS5 and RPL37). The fold changes at different conditions is presented in **S1 Table**  Array data: Fold difference of genes found to be differentially expressed by low pH.Blue columns indicates oxygen regulation, green columns indicates pH regulation.(DOCX)  Click here for additional data file
Genes (9): TAF1D, KLHL7, IFNGR2, EIF4A2, RPL37, IRF6, IL1RAP, OSMR, TXNIP
